Paper: PMC5882115
Gene lists read by software from the paper's tables and supplementary files (Rummagene). Names were converted to human gene symbols, whatever the organism studied; row order is not kept.

Column: pmed.1002548.s010.doc-0-Gene_Allele
Caption: and European children for 7 of 43 SNPs (Bonferroni-corrected P of 0.05/43 = 0.0012; **S2 Table**)  Frequencies of risk alleles in TEDDY children with the HLA DR3/DR4-DQ8 or DR4-DQ8/DR4-DQ8 genotype.(DOC)  Click here for additional data file
Genes (35): BACH2, CCR7, CD226, CD69, CENPW, CLEC16A, COBL, CTLA4, CTRB2, CTSH, ERBB3, GAB3, GLIS3, IFIH1, IL10, IL2, IL27, IL2RA, IL7R, INS, ORMDL3, PRKCQ, PRKD2, PTPN2, PTPN22, RASGRP1, RGS1, SH2B3, SIRPG, SKAP2, SMIM20, TAGAP, TLR8, TNFAIP3, ZFP36L1
